Paper: PMC4536769
Source: Rummagene, which extracts columns of genes from supplementary tables. Genes are given as human symbols even where the study used another organism, and not in the table's order.

Column: NIHMS63737-supplement-SupTab11.xlsx-list_z_cilia_cell_num_2-Human_Gene_Symbol
Genes (777): STX5, CEP164, ADORA2A, GLRX, PAN2, ZNF541, TLK1, AOC2, SIN3A, ESR1, ATP9A, FABP3, WBP11, TP53I11, LSM2, SPTLC2, BCL9, LTB4R2, ST14, KLF10, FAHD2A, UPF1, ADGRA2, DUSP23, SAR1A, LRFN4, AREG, IK, ADAMTS4, AASDH, SRD5A1, HNRNPC, TPST1, S1PR1, ILDR1, FAM89B, AQP4, MYO7A, CPAP, PSMD6, LGMN, ABCB6, CNDP2, GALR2, RASSF7, RPL7A, CENPA, PPL, BHLHA15, KAT7, NUP155, GLIPR2, GUCY1A2, IPO13, N4BP2L1, CDC14A, POLR2B, CTDSP1, BLTP2, POLR1H, FMN1, SLU7, PAXX, RPL21, SENP3, ATAT1, VPS13D, CDC16, MIA, EIF4E, POFUT1, NUP88, EIF5A, MTHFR, AKIRIN2, EVI2A, BATF3, PER2, C2CD3, HTATSF1, MAN2B2, PPTC7, LRCH4, MGLL, LSM5, GCNT1, POLR3K, DYNLT1, CNNM3, ENTPD3, PLK4, PRPS1L1, PDIA3, PDHX, LMO1, PIGA, PSMD9, HSPB7, DRD3, CFAP410, TULP3, SFPQ, GPT2, RBCK1, ZBTB7A, PDCD11, GRHL2, ADAR, FBXO11, HMGCLL1, ADGRG5, EIPR1, DPP3, BSND, RANBP2, B4GALT1, ANAPC4, DHRS11, HMGCS1, PSMA6, ITGA6, FST, SUMF2, PMPCA, ADAMTS7, PPARGC1B, SNAPC1, BACH2, SHANK3, ELP4, ITGB6, PRPF31, KPNB1, CITED4, NUP54, NRBP1, CNBP, SECISBP2, KRT8, ARCN1, CTNNBIP1, CEP290, VPS52, ILF2, TMEM121B, CS, DMRT2, POLR1A, SNRNP70, SLC17A8, CTR9, RAB20, NIBAN1, PSMC1, SLC7A10, TECPR2, RILPL2, GPR63, ARFGAP3, TRIM8, DOCK4, PCGF3, WDR1, SMU1, USP39, TECPR1, TUBA1C, BCL2L1, GOSR1, DNAJC9, EIF3D, ATF5, RFXANK, RSRC2, TBX1, SSBP4, RPA2, ADAMTS8, FAM187B, PQBP1, OMA1, ATIC, UBQLN1, PSMC4, GPAM, CHAF1A, BHLHE41, INPP4A, PPP1R12A, SAP30BP, SKA3, DPP8, CORIN, MTMR1, TSC22D4, DIRAS1, NUP58, CNOT3, CFAP276, NDUFB2, CDC73, MFAP1, FBXO34, SULF2, AADAT, NUBP1, ODC1, IGHMBP2, NUP98, SDHA, ETV6, KANSL1, TEAD4, SUGT1, PAX8, FGF18, REXO2, ENTPD5, HABP2, ACAT2, TTBK2, CELA1, SGCA, CD151, ATP6AP1, EGR3, COL6A1, GIGYF2, VPS26C, DDX18, GPR155, POLR2H, GDPGP1, TLR5, PCSK9, MLF1, NOP2, NCDN, NUP93, CHRNB4, HDDC3, GPR142, BANP, ISG20L2, PSMA3, ADRB2, CRNKL1, ATP5PB, ADAMTS10, SAMD4B, ATP6V0D1, TTC22, SFTPB, GAPDHS, NUTF2, SLC25A1, IFT27, DPEP2, UGDH, MAGOH, NIPBL, LNPEP, ACY1, NT5C2, RHNO1, NOP58, LYPD3, HSF4, TM4SF20, RAB30, B3GNT8, SLC2A2, CELSR2, RPS19, TMEM252, PTDSS2, ACTN4, HNF1B, SNRNP200, PKHD1, ZNF76, ZDHHC1, TPI1, KDM8, RMDN3, CTNNA1, KAT8, DHX16, TNFRSF12A, PGF, PAF1, LY6E, LAMB1, CD46, SRRT, S100A10, MYCL, CD81, ENOX2, HSPA1A, PCSK4, TEX264, MB, ATP1A1, B4GALT5, DCTN4, TBX2, CBR4, CTDNEP1, KCNA4, MCHR1, AP1M1, PEBP1, ZNF266, SEC11A, KLHL38, CBX5, SREBF2, NSL1, FABP2, RAB3IL1, RPS9, PRPF6, ZNF112, HMGCR, NLN, CRLF3, FARS2, LIAS, SNU13, SMAD2, ZMAT2, MR1, PDE9A, LONP1, GPAA1, HEYL, OBSL1, SLC35B1, PSMB4, TEDC2, USP18, CYP51A1, KLC2, PADI1, HPN, CLEC3B, ELL, TRIM34, DMWD, TM2D1, CASP2, PRPF3, CXCL16, SF3B5, SNRPA1, GTPBP3, CXCR6, TOP3A, PIGV, PPAN, NFYC, G2E3, JCAD, DGAT2, NUP62, CTLA4, RCAN2, FBXO16, RASA3, GATA2, ATE1, H4C9, UFD1, RUVBL2, CAPN6, EXOC4, RASAL2, CACTIN, RNPEPL1, DLAT, BLCAP, PRSS8, DHFR, DNPEP, ZCCHC18, PLEKHA2, LRPPRC, SF3B1, HADH, MKKS, TRAF3, ECD, DEDD2, PEA15, INHA, YWHAB, COL4A5, CHD4, NSMCE1, CD160, MAT2A, DYNC1I2, SNW1, LAMB2, POLR1E, KLK7, EDC4, SMARCA1, CANX, BHLHE23, RPL11, METTL3, BRWD1, EIF3G, PSMD7, MSN, SESN3, DFFB, DAPK1, NACA, SF3B6, PUF60, DIMT1, SFXN1, PNPO, TTC21B, SLC7A1, XYLB, POLR2A, ADAM15, PSMB6, ANKRD42, ITGA2B, CYP17A1, ALDH3B1, REPIN1, SEC13, PSMB1, HSPB6, SYVN1, NCOA1, KLK8, WDR5, FBXO47, VPS26A, CCL28, EIF2B5, SF3B4, DIAPH3, CTSD, RPL22, CEP97, ADCK5, CCR9, MBOAT1, PITPNB, TGIF1, AP1G2, ARHGAP1, GSTA3, CD55, ARSJ, DNAJA2, SPAG1, MAS1, PRPF38A, SMDT1, SCARF2, MRPL42, SLC12A5, GRAMD4, TIRAP, SPRED2, DRD4, S100A6, MT3, BRF2, ZNF397, FOXC1, LGALS1, CLTC, OSBP, CASP12, IARS1, COL8A1, PMP22, KPNA2, DHRS13, HACL2, GK, RTN4IP1, SRSF3, CSE1L, GRN, TWIST2, GJA8, CHRAC1, B4GALNT4, WDCP, POLR3F, ADAMTS16, CYP26B1, PDZK1, CAPN7, CDC20, PCYT2, NR1D1, YME1L1, CRYAB, MED6, TGFBI, RPP30, MYD88, RAB34, OTUD7B, MYO1A, PSMC2, POLR2D, FOSL1, IRF6, SLC35B3, SUPT6H, HSPA4L, SC5D, GMPPA, PSMC3, PTCRA, PDHA1, XAB2, CASP8, NANOS1, NUMA1, PYGL, CROT, COA3, GNPAT, MED26, DNMT3B, UBC, CCT3, KANSL1L, ABCC2, MED23, USP12, SFXN5, LHFPL6, GLIS2, MYBL2, PEX14, PIAS1, APEH, MNT, HIC1, ATP5F1D, DHDH, STAM2, CEP120, DYNLL2, FOXRED2, PDE6D, DDB1, NONO, PHLDA3, NOB1, SCAP, YY1, YBX1, TBCCD1, GTPBP4, FADS2, NSUN2, MAP1A, PCMTD2, OSGEP, ALDH1A3, PARD3, NRDC, GGH, KCTD5, POLR2G, VWA5B2, CCNK, HAS1, ATP6V1E1, ELAC1, KCTD21, PSMB3, ATG4D, MYLK3, PLA1A, PIBF1, SART1, MOGAT2, CLIP1, PSMB7, SETD3, ZBTB43, DCAF13, FLRT1, ASB6, SFI1, GALNT6, GMPPB, SLC35D2, SIRT7, UFM1, MXD4, ADAMTS17, SGPP1, PSMD14, HCCS, NLRX1, DDT, XYLT1, FGF13, ATF3, TG, ARHGAP21, NAPSA, LMX1B, EREG, DTD1, TXNDC5, BOLA1, ASB5, TYW5, NOTCH2, PRPF8, CEP83, SERGEF, GPR84, DCTN2, CHMP1A, U2AF2, SLC4A1AP, DPP9, RNPS1, TM2D3, CLPB, RBM22, RCBTB1, STIL, EBI3, CDCA8, DUOXA1, TTC9C, ELOVL4, PSCA, HPGDS, HNRNPU, PPP1R9A, TGFBRAP1, LY6D, KLK12, HTR1B, LY6G6D, RABL2A, PAQR7, CHST11, PRCC, FBXL6, ATP6V0C, TMEM33, ACLY, EAPP, PDE8A, PPID, ATG101, KCNE4, FRAT2, CFLAR, VPS33A, ADAM8, PARP3, APOM, TCEAL1, KRR1, ARMH3, PRDM8, ANAPC5, NUDT7, CLSTN3, HTR1D, DPH1, NUPR1, HEXIM1, USP4, SYT17, GTSE1, MITF, GALNT11, RAPSN, NAA25, PTH1R, ALYREF, VPS28, PSMC6, PRRX2, PES1, GFPT1, ASH2L, PSMA7, GRK2, DNAJC18, SEH1L, MTHFD1, GPR173, PGM2, CTBP1, ZMAT5, OFD1, CCDC34, METTL1, UBL5, PABPC1, MCRS1, SLC12A6, DEPDC1, FH, POLR2J, CNPY2, PNO1, KCNQ1, CTRB1, COPB2, GPX2, TNFRSF13C, BABAM2, VGF, RCOR2, RABGGTB, PSMA2, CCDC12, FRZB, VAC14, MAML3, DDX46, IFIT3, MRPL17, PCF11, CLDN3, LPAR1, DYNC1H1, PPOX, TOMM20, ST18, PSMA1, L3HYPDH, KANSL2, RACK1, ATXN1, CD1D, SIX4, TPCN2, PHLDA2, UBE2D3, KANK2, SMG8, DHX15, NDUFA12, PSAP, GLTP, TGFA, RPL39, DDX23, SLC5A3, PBX4, AP1M2, THNSL1, TOMM22, TRAPPC14, NAP1L3, CDK2AP1, NUAK1, PGRMC2, STOML2

Column: emss-63737.pdf-0-Unnamed_2
Genes (27): GPR20, HADH, ARMH3, CRHR2, CTDSP1, GDF5, HTR1B, CFAP410, ELOVL4, CDC27, ATF3, AP1M2, ADAMTS8, CBX5, KANSL2, ATP6V0D2, CEP120, GALR2, ADCK5, IFIT3, GLIPR2, B4GALT1, KANSL1, CEP83, HUWE1, CDC73, L3HYPDH

Column: emss-63737.pdf-2-Human_Gene_Symbol
Genes (39): NR1D1, RAB3IL1, USP39, OPN1SW, OPN1MW, LSM5, OR51M1, MAP1A, PCDHGA6, PRPF31, P2RY14, MCRS1, OPRL1, NRBP1, STOML2, SUMF2, PRPF8, OFD1, KCNQ1, RAPSN, RBX1, SRRT, PIBF1, LSM2, LMO1, PRPF38A, PLK4, MLF1, OR2Z1, SLC2A2, MT3, NUAK1, TSC22D4, MAS1, RANGAP1, PRPF6, KRT13, SLC17A8, UBQLN1

Column: NIHMS63737-supplement-SupTab3.xlsx-RPE1_tertiary_screen_n_68-Unnamed_2
Caption: of n=40 hits that were components of significantly enriched pathways (Figure 2d left panel, **Suppl. Table 3**)
Genes (68): NRBP1, ATP6V0D2, PIBF1, KRT13, SLC2A2, GPR20, OPN1MW, HTR1B, PCDHGA6, CBX5, KANSL1, MCRS1, CFAP410, GALR2, MT3, ADCK5, GLIPR2, PRPF31, HUWE1, RAPSN, RAB3IL1, ARMH3, PLK4, ATF3, SUMF2, P2RY14, SRRT, B4GALT1, OR51M1, PRPF6, CDC73, LSM2, OPN1SW, OFD1, SLC17A8, AP1M2, RBX1, IFIT3, GDF5, LMO1, OR2Z1, PRPF8, ADAMTS8, OPRL1, CRHR2, CTDSP1, ELOVL4, MAS1, TSC22D4, NUAK1, LSM5, CEP83, KANSL2, GPR173, WBP2NL, PRPF38A, L3HYPDH, UBQLN1, STOML2, NR1D1, USP39, HADH, MLF1, MAP1A, CDC27, CEP120, RANGAP1, KCNQ1

Column: NIHMS63737-supplement-SupTab2.xlsx-zcilia_zcilia_cutoff-Human_Gene_Symbol
Caption: positive controls, with 1956 hits targeting a gene with a human orthologue (Figure 2c, **Suppl. Table 2**)
Genes (1929): GPR3, CEP120, COL6A1, CUEDC2, PDGFRB, GTPBP4, CHMP2A, CCDC9B, TRIM47, HTATSF1, ACKR3, P2RY1, SIRT6, RAD21, ARX, LTB4R2, DCAF13, NPPA, AQP4, GK, TNNI3K, EREG, PDHA1, LTA, CEBPD, GNPAT, CLSPN, FEM1C, ST18, USP12, POU2AF1, ZNF541, TECPR2, NFYC, SEMA4A, DRAXIN, RHOBTB3, RUVBL2, HSPB6, NAGLU, CLIP1, MCRS1, RAB36, AURKA, OR5K4, MANF, HSDL1, PROKR1, HMGCLL1, MRAS, SSPN, RPS24, ZNF266, HLTF, RPL29, PSMC3, CREB3L1, GLRX, SLC5A4, SART1, CPNE5, NEIL3, MTMR7, ATP5PB, OPN3, ELOVL4, ANAPC5, CTNNBIP1, CCR7, LCOR, RPL17, RPL7A, C6orf47, SLC6A1, NDE1, SNRPD3, MPHOSPH9, PPARGC1B, RIPK2, CDC40, TULP1, FOXRED2, MAGEB16, UBR5, GHDC, UBQLN1, MAFB, LILRA5, ANK1, MXD4, ITGB6, RPS10, CASR, POLR2I, RPL7, RBM7, CFAP410, NME5, DOCK4, MYLK3, SMARCA1, DDX27, GPR107, BRF2, GNB4, LINGO4, RBBP6, PMP22, PSMB7, AMER2, NGLY1, IGHMBP2, MKRN1, NUPR1, YAP1, RPS17, PEA15, SRPK1, SMAD7, HIC1, FHL1, SUPT16H, CBR4, CLSTN3, GMPPB, MIOX, POLR3D, CCT6A, DCTD, CREB1, EFTUD2, SMAD2, SP2, LDHD, NIPBL, NXF1, RRM1, LSM6, CHSY3, P2RY14, NCK2, RPL27, FEZ1, HOXB13, MNX1, ECE2, CFLAR, POLR3K, KANSL1L, RPL4, SLC35B3, FYN, FADS2, DLAT, ADCK5, ENG, VPS26A, RPL36A, KRT76, PGF, SLC27A1, CKAP5, PSMC6, STX5, DUOXA1, SON, S1PR5, SLC30A7, RBP3, MTNR1A, GMPPA, PAFAH1B1, JOSD1, CTLA4, WDR1, NFYB, MAP3K2, DNAJC9, TTC9, PARP3, ELP3, NRDC, BABAM2, SIN3A, ABCB6, GAST, OSGEP, RPS29, ILKAP, SSTR3, IPO7, SEC24B, POLR3F, SETD6, GLIS2, LRRC8E, CACNG3, TRAF3, POLR2F, DRAP1, PCBP4, BRK1, WDCP, GPR83, PAX6, U2AF1L4, FARS2, SP9, SF3B5, SNAP23, ATAT1, NIBAN1, NOP2, CD160, RASAL2, LRCH4, FOXK1, FGFR4, FBXL18, PRDM13, RNF222, HSPA1A, NSL1, SPART, U2AF1, BOLA1, LHFPL7, SLC16A12, NOMO1, HECTD1, RNF141, NONO, RPF1, HADH, KCNE4, RPS7, PHLDA3, LSM5, PRLR, PRTG, TM4SF20, RPL22, PTPN12, EGR3, RPLP0, POLR2J, GPR20, GCNT1, DYNLL2, ARHGAP21, PDE6D, PCDHGA2, PDZK1, EIF4E, ZNF865, TMEM169, DHX15, SNX14, L3HYPDH, TLR5, GPR176, CLDN16, TRAF3IP3, PCSK2, CHD4, FADD, YDJC, ASB14, MZT1, TLR3, PSMB4, PRDM8, CFAP53, CDC20, ANKRD54, ODAD4, RANBP2, TGFBI, IL36B, SPC25, NUBP1, GPR65, TG, KIT, LCN12, TTK, LRPPRC, EIF2B4, MRPL17, TMPRSS5, CAMKV, AKTIP, TRIM34, TGFBR2, ANAPC4, RPL39, ZNF280C, TFIP11, KDM8, IL1R1, TBX1, EPN1, POLK, REPIN1, DRD4, SENP3, OPN5, CLVS1, HADHB, NCOA1, SNRNP70, ZNF335, CACTIN, CEP290, EIF3I, IDE, LRRC8A, PLG, BHLHE23, RCL1, TMEM182, GPR155, TINAGL1, HTR2A, PCDHA9, NEBL, STMN3, RAG2, RPL13, PLA2G4E, HDDC3, MS4A8, FBXO16, IL33R, BMP3, SMYD3, OTUD5, SMDT1, LAMA2, SKAP1, GPR142, RAPGEF2, NOPCHAP1, N4BP2L2, OGFOD3, SMN1, MKKS, PACSIN1, PRSS57, HSPB7, PIK3R3, WEE1, SBSN, IL22, EFNA2, PNN, ATP9A, PSMD6, TOMM7, SUCNR1, CCR1, ZBTB43, VSIG2, AR, EIF3G, STOML2, NRIP1, SPP2, RRP8, PRR16, RASA3, PRKAA2, LMX1B, RPL32, PRPS1L1, VSTM2B, HKDC1, ETF1, OR5H2, OPN1SW, NDUFAF6, FDX1, FBXL6, RNF145, LTBP1, FAHD2A, TSSK2, KIF23, CRYGC, USH1C, TOPBP1, BHLHA15, SV2B, AP1M1, PLK4, MB, RUSF1, RBM8A, GGT6, CSF2RA, ARHGAP1, SPAG1, TUBA1A, EIF3J, CHCHD2, VAC14, SHMT1, FGF14, CXCL3, REN, GPR135, CDK11B, HSP90B1, BTBD17, OR6F1, RNF166, EFHC2, UBE2R2, KMT5A, TFAP2E, EGR1, KRT8, HCRTR1, PRSS2, SLU7, DOK6, PDCD11, RHCG, STX17, LGSN, LAMB2, PIAS1, SLC25A51, TCEAL1, PYGL, GGH, KLK8, FBXO15, RADIL, CNNM3, P3H4, SIRAL1, YME1L1, ZMAT2, NUP54, ISCU, HERC3, CD59, MBOAT1, SLC17A8, GTF2H3, MFAP1, TCP11L1, GHRL, MICB, FGF18, TUSC1, CTR9, B4GALNT4, PLEKHA1, PDE9A, PPAN, TIMM10, DNAJA2, PAXX, CDH18, CFAP276, CHAF1A, TGIF1, SETD7, PCSK9, BBC3, PSMA7, OR2A12, PHF8, RPL7L1, LDHA, TRAPPC14, PGR, WWTR1, GPR84, SCPEP1, SLC6A18, RPS2, LIN9, SMU1, TTC9C, POMP, SNRPD1, SLC6A19, RMDN3, PPTC7, FABP3, GTSE1, EIF3D, AP5Z1, TPX2, MCHR1, MALL, ANLN, ANKLE2, SHANK3, NDUFB5, S100A10, DPP9, GRM4, SESN3, CHRM2, CNTNAP1, COPZ1, PRPF19, EIF3K, GSTA3, DDN, DPP3, CLPB, EBI3, CD109, PRPF31, GPR87, DRC12, ITGA2B, SNU13, NEFL, MAGOH, SLC16A2, MC2R, RASSF7, TMEM9B, PIK3CA, ACTN4, PPP1R12C, XAB2, ADGRG1, MSN, AOC2, ENO1, PPP1CB, CD48, PTGR1, RABEP1, UFD1, HDHD3, HOXD12, SLC6A2, KPNB1, CMKLR2, DNPEP, GRK2, LIPA, TMEM238, PIGV, TEAD4, PCGF3, PRPF38A, PPP1R9A, KRT75, B3GNT8, SLC4A1AP, GSPT1, NSUN2, HNRNPC, NMBR, EEF2, CALCRL, SREBF2, NOP58, ILRUN, RPL15, GPR37, PPID, RECQL5, PWP2, KCTD5, PARD3, CYP2C8, TNK2, PRP4K, NEGR1, RITA1, NRIP3, SCAP, RAB3IL1, SPRED2, IFT88, SAR1A, PCSK4, SF3B1, GRK1, CSE1L, NEK4, FAM131C, ASB5, DDIT3, RHNO1, CNOT1, TUBD1, WBP11, CD69, ANKAR, TLL2, MNT, GPR63, PSMC5, PHLDA2, CAMK1G, CLDN3, CTDNEP1, SLC25A1, CCT3, PIP5KL1, EDC4, ATP6V1E1, SYVN1, METTL1, RFXANK, PITPNM2, RAD54B, MMP11, EIF5A, MITF, CPAP, SSBP4, NSMCE1, TNFRSF14, GRHL2, CYP4F3, SPATA4, URB2, CHRNB4, CYGB, CARS2, FOSL1, NAPA, CHRNA9, PRPF6, RPLP1, ZNF496, BSND, MRPL50, FREY1, CASP12, OR2A5, B4GALT5, BUB1B, GDA, SNRPA1, RASAL3, PLA1A, MTMR1, COL4A5, SYT8, RPP30, DGAT2, HSPA1B, CDK2AP1, MCM3AP, MYCL, SH3GLB1, DDX18, CELSR2, GPLD1, BMS1, EEF1A1, RPL35A, ODC1, LEFTY2, GNG2, TLE1, NUMA1, GRB2, ASB6, ANKRD42, ASNS, FASN, LDLRAD1, CDK5R2, LHFPL2, C2CD3, MYBL2, RPS3A, CWC15, NR1D1, ADGRG5, SEPTIN8, OMA1, RPL37A, KCNE2, RACK1, CSF3, GDF7, BUB1, CS, MGMT, TYMP, ALMS1, SLC22A12, USP39, HSFY2, RAB20, NKX2-5, PSMD11, TAAR8, PSMB1, PDAP1, MAPKAPK5, VPS4B, KLC2, PPP1R42, DNASE2B, GPR26, MAPK14, B4GALT1, DYRK3, AEN, GPR161, RBCK1, USP15, CLTC, SKA3, TOMM22, CYP17A1, SLC25A22, ATF3, RANBP3L, ALDOB, BAIAP2, HS1BP3, ILDR1, ESR1, AMN1, POLR2C, CD180, ERVFRD-1, UBE2E2, CLEC3B, KLF12, PTPRQ, PHF5A, IARS1, SLC35B1, SYT9, LPCAT1, PAQR7, SYT15, RAP1B, NLRP6, FBXO34, KRT13, IGSF6, ADAMTS19, DPH1, INPP4A, DHDDS, SF3A3, PFKFB4, ENTPD3, NLRX1, RPS6KA6, TRIB1, ASB10, PPOX, CDC42, SF3B4, NUDT11, MED23, KLK12, REXO2, CAMSAP3, VCP, CFAP157, GHRH, SPATC1, UGDH, YWHAB, LBX2, GDPGP1, RAPSN, ELL, ATG4D, GRK3, ST8SIA1, ATXN1, MESD, F2RL1, CRNKL1, VPS28, PDHB, HTR1D, RAN, PCYT2, NSDHL, PSMB6, OR4F6, PQBP1, PIM3, RCBTB1, AQR, GIGYF2, TXNDC5, COG2, FGF4, DDX56, CTDSP2, PROS1, ACAA2, NFATC1, ENTREP3, MASP2, GALR2, RTN4IP1, SLC5A3, KRTAP11-1, TINAG, P4HTM, OPRL1, PER2, N4BP3, TWF1, PACSIN2, TNFRSF12A, BAALC, DDX23, KIF26B, RPL3, HUWE1, ADGRB1, HCCS, SF3A1, N4BP2L1, EMC6, CNIH1, POLI, SC5D, CDC23, WAPL, CENATAC, SDR16C5, MAP1A, SLC6A6, MYO7A, RUNX2, TGFBRAP1, LGMN, CCT2, CRYAB, CELSR3, LPAR1, COA3, S1PR1, NUP88, BDKRB1, U2AF2, RCOR2, DFFB, STK4, GATA2, PDE8A, HDAC5, ERCC6L2, PTGER1, GDF5, H1-8, VPS52, OR52K2, TEDC2, LMO1, ZDHHC22, UBE2E3, PITX2, NOBOX, WFDC1, ATP6V0D1, CNR1, SEC11A, ISG20L2, NAPSA, FLRT1, EID3, PLA2G4C, CCL28, ISY1, HNRNPU, NDUFA5, ADM, POLE, LZTR1, UFM1, MC4R, FAM78A, GZMK, EIF2B3, LGI2, SPTLC2, ECD, ARFGAP3, PSMD2, C1QB, ATP5MK, OTP, RPS4X, DYNC1I2, FZD4, CIRBP, IFT27, SNW1, DHX38, DDX19B, CD83, FMN1, AWAT2, CDC42BPB, TP53I11, CCR3, NUS1, HNF4G, PGK1, EIF4A3, TM2D3, OR7E24, MYC, CTRB1, VWA5B2, EPS8L3, STAT4, LYPD1, USP29, CDC42EP1, MAML3, POLR2A, CBR1, SF3B6, ABCB10, SIRT7, ZNF76, SGPP1, CTSZ, PRSS16, TMED1, IRAK2, RTN4RL2, CCT4, GPR18, RPS12, KPNA2, HSF4, OR2Z1, NUP58, GLYAT, CCND2, KANSL1, FST, KANK4, CCDC9, CD1D, HS6ST3, ATF5, PRSS8, TEX28, ATP10A, TBX20, CEP97, ADCY6, DUSP23, MED6, HPN, RAB28, TAS2R7, KRTAP10-3, IRF2BP1, DCTN2, MED26, CTNNA1, STK36, PLA2G6, SLC43A2, PIGA, PREB, ELP4, PSAP, PGM2, ACD, RAB34, CYB5R3, ADGRF3, BAG6, CCT6B, NAA25, CST7, TTC22, PCF11, CRYBB3, EIF1, ATP6V0D2, CDK8, CD55, OR6K6, PAFAH2, CSNK2B, DDT, DYNLT1, DLGAP2, PCMTD2, CDKN2B, SNAPC1, RPS5, LASP1, WDR5, DYNC1H1, CD46, IPO13, UBE2D3, NT5C2, HSH2D, GALNT11, ZDHHC6, MTHFR, PLXNA4, HTR2B, POTEH, POP7, IQGAP3, IL18BP, PDHX, CXCR6, HSPA5, MARCHF6, ACAT2, ARHGEF15, THAP4, OPRD1, RPL6, ARIH1, BANP, JCAD, MS4A5, CHRAC1, CBX5, PSMD9, ATP12A, TOP3B, POLR2D, KRR1, OR6C65, PRELID3B, XPR1, CDC73, NRIP2, ATP13A5, ATIC, FAM181B, HEXIM1, EIF3F, CCR9, RPS15A, CEP83, P2RY4, PDIA3, SRSF3, ADAM8, HOXD13, ACY1, KLF10, SERPINA12, IK, CAMKK2, SYT17, CYP24A1, MAL, ENO2, UHMK1, NDUFA12, SPC24, KDELR3, IFT54, RPL10, STK25, HNF1B, FARP1, RPL37, PIH1D2, GRPR, KLK11, MBTPS1, TPI1, CCT7, SLURP1, ARMC12, PAN2, RPL19, ARCN1, CPA1, GPNMB, ACTL6B, PSMC2, PSMA5, TIFA, GPX2, MGLL, SELENOV, SRSF2, DHFR, SMPD1, ACVR2B, RPA2, MT3, RBM22, MTHFD1L, CSNK1E, HTR1B, TBC1D10C, SFXN5, INSL3, B3GNT7, SCARF2, SIX5, RIMS2, LY6E, ADAMTS17, CCDC120, PRKAG2, GPT2, RNF26, FAU, MYO1C, NPR3, CD44, NUP107, GPR173, SRD5A1, FBXO11, CCDC12, IRF8, HMGCR, BACH2, USPL1, KLRC2, RPL9, PLSCR1, CELA1, KAT8, ACTB, ZNF592, HAND2, UNC5B, SRRM1, PLK1, RPL11, SNRPC, ATP5F1D, BLCAP, DGKE, TWIST2, GPR150, TTF2, HSD17B4, CHRM3, EAPP, FRAT2, RBX1, ST8SIA5, CYTL1, ATP6AP1, SLC46A2, NUP155, PPP1R1A, PSMD14, CPN2, RUNX1T1, RRM2, RPL23, LONP1, DNAL4, NTPCR, PSMB3, MR1, EVI2A, ZNF213, GJA8, AKIRIN2, USP4, CDCP2, GPR132, DDX19A, PLRG1, PNMA2, ACLY, RPS20, ETV6, SAMD4B, PARP9, LIAS, CHMP4B, TMEM33, STAM2, FBXW7, PSMD12, RPS27A, NR2C1, POLR3E, GAPDHS, DEPDC1, FBXL20, RPL27A, TMEM223, MTMR14, ELOB, PKMYT1, NCDN, DDX24, AGBL4, PNCK, RASL10B, RANGAP1, ACIN1, RNF139, DLX1, KLK7, TMEM179B, NUF2, WBP2NL, FBL, FERD3L, MAS1, KAZALD1, MRGPRX4, ASXL1, POLR1A, C16orf46, NPY1R, TNXB, DLX6, NIFK, ANKRD39, TSSK3, PPP1R2, TECTA, IRF6, PEX14, TMEM184C, PSMC1, OR51M1, MRPL42, VPS33A, PAX8, ARSJ, CUL4A, EMCN, TECPR1, VN1R3, PADI1, PJVK, PABPC1, PITPNB, HUNK, UBA52, PCDHGA6, ATP6V1E2, NDUFB2, TMEM252, SRRT, EIF3C, UBD, MYD88, PNPO, RACGAP1, KCNA4, NUTF2, AASDH, ZNF397, PTGES, ZBTB7A, NUP98, DDI1, RPUSD1, LHFPL6, PLEKHA2, FBXO47, SGCA, DIRAS1, USP18, TMEM121B, GPAA1, HSPA9, NLK, CRLF3, EIF2S2, NUP93, CYP27A1, TTBK2, CLDN14, PBX4, CEBPZ, RNF11, HSPA13, SAP30BP, JAGN1, SHPRH, RPS9, MC3R, ITGA6, ZFP3, GPR119, SIX4, PRPF3, RAB30, GNL2, BRICD5, CARD11, PCDHA5, GPD2, NUP62, PSMB2, SLC24A2, STIL, IFT122, DNM2, CAPN7, DHRS3, POLA1, TYW5, OSBP, PPRC1, PRELID2, RPS23, KANSL2, CD151, KCNQ5, ANKDD1B, DMRT2, UFSP1, OBSL1, GRAMD4, ADAMTS6, SAT1, CEP164, FZD2, STS, CRHR2, H4C9, PRADC1, SMPDL3B, SSTR4, RNASEL, ATP6V0C, HEYL, FZD8, AP1M2, CXCL16, SERGEF, ALK, OR4A16, CD81, ADAMTS7, TPCN2, POFUT1, EXOC4, SLC7A10, FSTL5, CDCA8, C2, SIX2, IKBKE, ZCCHC18, ATG101, AKR1E2, PKD1L3, ISM1, NCBP2, PUF60, LAIR1, ADRB2, SEC13, ZMAT5, HMGCS1, SLC16A6, ADAMTS8, RPL35, DBR1, CWC22, GABRB2, TSC22D4, CTBP1, ZP3, MOGAT2, HBG2, P2RY12, ACOT6, NPTXR, KRAS, THNSL1, CYP26B1, PTH1R, HSPB2, TRPM6, CDK10, TBX2, SLC16A1, AHCTF1, VGLL2, PSMA1, DIP2C, SUMF2, DRD3, SPSB3, VIPR2, ALG3, CA4, CDK17, SNRPG, RPSA, ADAM15, SERPINC1, SLC12A6, MSLN, OR6S1, BRAT1, EMC3, SNRPD2, NOP53, SEH1L, TOMM20, ZIC3, NUP85, FH, CTSD, JHY, CCDC185, CHST11, POLR2E, TRIM8, WDR82, S100B, MYL10, GPR22, PEBP1, NEIL2, XYLT1, THOC2, CITED4, TLK1, EMX1, CCNK, ORMDL1, RAI2, TAAR1, CAMSAP2, PSMA6, HTR1F, GPR108, PTK6, CD37, CNPY2, RPL18, CRYBA4, ERBB2, STK38L, UBA1, CDC27, CILP, SUPT5H, MAT2A, REG1A, COPB2, MTHFD1, ALYREF, PLCXD1, CNDP2, CSRNP2, UBL5, SFPQ, IFIT3, MAN2B2, DSEL, BLTP2, ERCC3, COPA, ZNF688, SLC35D2, CDC16, TTLL12, AP1G2, GUCY1A2, TSEN34, PPP1R14C, AGO4, PES1, KRT20, NANOS1, NUBP2, LGALS1, JAK3, RBM39, IFIT2, OFD1, SCARB1, METTL3, RPL34, ODF1, KCTD21, NUAK1, ADAMTS16, SUGT1, BCL9, EIF2B5, GLIPR2, PTCRA, PRSS21, BCAT1, RILPL2, MLF1, HACL2, KDM5D, CCT8, UBC, WNT5A, KANK2, OTUB1, SULF2, TIRAP, FAM170A, PSMD7, ATE1, CHRNA3, NAA10, PMPCA, TXNRD3, RABGGTB, NACA, NOB1, CYP51A1, DNAJC18, SECISBP2, SRSF1, TRIM58, FGF19, PPL, FBXO27, KLHL38, CENPO, RSRC2, HEY2, NPFFR2, CROT, WDR5B, ENTPD5, ENPP4, INAFM1, LY6G6D, IDO1, KLKB1, FOXC1, RPS26, DHRS13, EIPR1, VGF, TM2D1, PRPF8, TP53INP2, RNPS1, DHDH, BMPR2, USP5, RIMBP3C, SETD3, RIMS1, CHMP1A, KCNC3, LPAR2, M6PR, TUBA1B, DNMT3B, VMP1, BATF3, GNAT3, DTYMK, TRHR, UTP23, MTOR, CTCFL, CPA5, COCH, UBE2I, DHRS11, FBXO5, MRGPRE, ZNF679, FGF13, FRZB, PRR7, G2E3, FOXD3, GADD45A, H1-10, TSPAN14, ABCC2, DHX9, POLR2H, SEC62, KCNH2, UPF1, CDK1, VPS26C, ZDHHC13, PTGDR, POLH, CERS2, UBA7, KLRC1, PSMA3, ARL6IP4, ZFAND6, POLR1E, CD72, G6PC1, SHBG, TBCCD1, TUT4, NOS1AP, MOBP, TEX12, ALDH3B1, SLC35B2, ABCE1, OR5P3, RTCA, MTMR2, SPTAN1, GHSR, PPP1R12A, SMG8, LYPD3, TRIM65, RPL21, FAM89B, ATP6V1B2, SLC2A8, RCAN2, GTF2F1, HMOX1, SF3B2, GCG, TUBA1C, CDC14A, ACTN2, TPP1, GPAM, CASP2, RAB42, PLAUR, DYNC2I2, ADORA2A, SDHA, NEURL2, TULP3, ZFAND2B, BAHD1, IFI27, PARM1, SLC38A4, SLC36A1, CHST8, BIRC5, TRAPPC13, DPP8, ACKR1, LNPEP, PSMD8, BCL2L1, MTFMT, LNX2, RPS3, ZNF24, VPS13D, NADK, PSMG4, ATG2A, OR6B1, RNPEPL1, TAFA2, GSG1L, KIFC3, FGF8, ATP1A1, TRAF4, RPS4Y1, GALNT6, CES3, VN1R1, PSCA, TGFA, NMUR2, GFPT1, DCTN4, TMED4, TASP1, PRMT8, NSRP1, GNRHR, BRWD1, DHX16, CNBP, RPS19, CRIM1, PIBF1, OGT, LSM2, CTDSP1, GLI2, RNASE4, NUP160, PSMC4, TOP3A, LY6D, SEMA4C, LMO7, ELAVL4, CHRM5, POLR1H, POLN, ASB2, NRBP1, S100A6, LMBR1, HSPA4L, AAMP, SUPT6H, SF3B3, POLR2B, RABL2A, HRH3, APLNR, SNRPB, APOM, JPH2, ADAMTS4, CILK1, OAS3, CHMP6, INHA, CANX, NEK5, DIAPH3, KCNQ1, OR10H5, RARB, SASS6, PMP2, HIPK2, KRT4, OTUD7B, PNO1, OR4C3, CASP8AP2, NME8, COL8A1, DMWD, EPHX3, TOP2A, FAM162B, KNL1, FAM187B, CENPA, CRAMP1, CAPN6, SNRNP200, APEX1, KMO, PANK3, RFK, NLN, WNT7B, GFRA3, ALAS1, YBX1, MPP2, UBE4A, KRT1, TMCO2, ARHGAP33, MRGPRX2, MANEAL, CNOT3, GRN, PPIC, SFTPB, LRFN4, RPS21, RUVBL1, SLC17A4, GPRC5D, SLC38A7, DPEP2, NOTCH2, ZBTB7B, TEX264, MAN2A2, RPL8, AADAT, FOXR1, RGS16, SLC22A9, SCG3, IL21, DEDD2, TTF1, TTC21B, CDC42SE1, RPS16, RREB1, ASH2L, APEH, NUP214, FN3KRP, BCAN, SYNM, TNFAIP3, RAB5IF, PMS1, SFXN1, PRCC, OPN1MW, PIP5K1C, RASSF5, RPL30, ALDH1A3, ACOX2, PTDSS2, PLK2, WLS, ASB7, PPIE, UCN, GLTP, DDB1, PRRX2, GFI1B, ELAVL1, XYLB, TAAR5, ZNF112, TNFRSF13C, DRGX, ILF2, GOSR1, HABP2, LAMB1, PKHD1, NEXMIF, BMP5, PAF1, VWA2, NFX1, MTNR1B, LYSMD3, FABP2, CRY1, ZFAND5, PRR19, DLGAP3, TACR3, MYO1A, ST14, ADAR, NAP1L3, NSUN5, VPS11, ASIP, DIMT1, IMMP2L, DAPK1, PAPSS1, FZD1, PGRMC2, KAT7, CORIN, ELN, SLC7A1, SFI1, ZDHHC1, RPS6KA4, DDX46, POLR2G, BHLHE41, CDK18, SAMD1, AREG, CDK12, PDGFRL, CKMT2, OR6C68, HAS1, TPST1, CDKL3, ADGRA2, GPR174, DRG1, ENOX2, FBXO3, HTRA1, CASP8, HPGDS, GUCA1B, CDC45, PSMA4, SLC12A5, IL17RC, NUDT7, GTPBP3, HCAR1, ARMH3, SLC2A2, ADAMTS10, TRIM32, CA10, PKN3, CCNB1, SNRPE, YY1, LPAR4, ELAC1, CCDC34, RCVRN, ITSN2, PSMA2, MIA, LHX8, DTD1, UCP2

Column: NIHMS63737-supplement-SupTab8.xlsx-Suppl_Table_8-Unnamed_1
Caption: of 88 unique proteins co-purifying with Strep-tag II/FLAG (SF-TAP) tagged C21orf2 in n≥2/3 experiments (**Suppl. Table 8**)
Genes (573): PRSS1, AAR2, VPS29, PLOD1, ATP5F1B, MMS19, HAX1, PCMT1, RPL23, ATAD3A, PKP1, PSMA6, GM2A, RPL3, COLGALT1, ATP2A2, IQGAP1, MSH6, FGA, AGK, IL36RN, RPL38, TUBA1C, H3C2, KRT31, PLG, APCS, POLE, SPTLC1, DNAJB11, RPS3, CDC7, GSTP1, HSPB1, HSD17B4, CAPN1, LDHA, RNGTT, SET, S100A9, KHDRBS1, ARMCX5-GPRASP2, LDHB, ACOT8, KRT6A, H2AC4, KPNB1, PJA2, PPP6R3, H3C3, FGG, DDB1, CCT7, H4C8, MSH2, HSPBP1, LAMP1, RPS26, OBI1, HUWE1, PYCR3, CALM1, PSMB3, MICOS13, DICER1, SKP1, CPVL, PPP1CA, TARS2, EMD, PRDX6, PRMT1, H4C1, H4C3, DNAJA2, MAD2L1, EVPL, SUCLA2, IPO4, CCDC154, PCCB, PPP6C, RPL12, PTGES3, TIMM23, ATP1A1, CALML3, NAP1L1, RPL13, SUGT1, RACK1, VCL, H3C4, CLUH, MRPS27, EIF4A1, FBXO3, ATXN2L, LAMA5, JUP, PHGDH, POLR1C, GPRASP2, GDPD3, SLC25A13, RPS2, IMPDH2, HERC1, FABP5, PLA2G4E, ECM1, RPS23, TCP1, CDKN2A, CDC42EP1, H3C6, GCDH, BRCA2, EEF1A1, TUBB4B, UGGT1, DNAJC10, NUP160, H3C7, DDOST, TECR, TUBB6, PABPC1, CHCHD4, RNH1, IPO5, DNAJA3, TXN, AKAP11, VPS35, DST, RPS11, TCF25, PRDX1, CAMKK1, HSPA8, CFAP97, DBT, DDX24, KRT85, SLC25A6, SUPT6H, TGM3, CCT8, STIP1, PELO, WDR6, GLUD1, RPL17-C18orf32, KRT16, IVL, RPL10A, IGBP1, RPS12, RPS8, TRIM28, RPL35A, HLA-B, SMC4, APOA1, RPL6, CREBBP, MYO9B, P4HB, FANCI, SPRR1B, PPFIA1, MYH9, FLG, CPNE3, IPO9, ELOC, PPIB, KRT2, NUP107, FGB, POLR1B, H4C14, ENO1, CAD, TPI1, HSD17B12, ASPM, SSR1, POF1B, UBB, YWHAG, RPL26, TUBB2B, LRP2, LYZ, H4C16, CCT5, RPS15A, SLC25A10, POLR2B, CKMT1A, CDC45, DNAJB6, FAR1, HSPA1L, PTCD3, DYNLL2, IPO8, ACTB, RPL19, SLC25A3, RPS4X, RBBP7, NAP1L4, H3C11, SLC25A11, YWHAB, H4C2, RUVBL2, HSPA9, TELO2, RPS17, HNRNPF, HSP90AB1, VPS26B, ALB, DSG1, NEK1, TUBA1B, KRT79, MYH11, KRT86, RCN2, PNP, GANAB, NUCLEOLIN, IPO7, CCDC158, SON, RPS27, TTC27, STUB1, HNRNPH1, KRT6B, CFAP410, KRT78, GAPDH, RPL31, CBY1, NDUFS2, DYNLL1, BBS7, DSP, PLD3, YBX1, RPL7, MAGED2, NUP43, CCT2, PYCR1, MYL6, RPS6, H4C11, ACADVL, RAF1, H4C4, RPL15, H4C9, PLOD2, HDAC1, UTRN, PPP2R5D, PGAM1, NRDC, TTC3, TUBB2A, XRCC6, YWHAH, CKMT1B, MAGED1, GLUL, CPA4, SFXN4, TUBB4A, EIF3I, SAMHD1, H2AC8, AIFM1, TUBA1A, AKAP8L, CUL1, IQCB1, PLA2G4B, SULT2B1, AMBRA1, HOOK1, RPL27, VTN, RPGRIP1L, CCT4, KRT1, PC, EIF3D, RPL18, PPP2CA, VDAC1, TRIP13, RTEL1, KRT73, NCAPG2, PPP2R1A, CALML5, PPP2R2A, H4C12, HNRNPK, HSPA4L, LTN1, CAPN2, IFT81, ANKRD28, MRPS22, KRT72, KRT71, NDE1, DCD, SEC61A1, LGALS7, KRT74, SEC13, ATP5F1A, PPP2R5E, HSPA4, CIAO2B, ACACA, KRT23, PSMD3, TF, HNRNPU, SLC25A22, TMEM33, FAT1, SDF4, H4C15, IRS4, AZGP1, KRT5, LTF, MRPS18B, NUBP2, PPL, PGAM5, RGPD1, ATP5MK, APC2, USP9X, TIMM13, PIP, ARG1, TUBA4A, LAMP2, S100A7, MAPK1, HSPA1A, PPP2R5C, RPAP1, NUDC, H3C12, KRT4, JMJD7-PLA2G4B, NDUFS3, SSR4, ABRAXAS2, RPS16, NPHP4, ALOX12B, A2M, S100A14, CAMK2G, S100A11, SNRPD3, BABAM2, VIM, H4C5, HRNR, KEAP1, ANXA2, MTR, PHF7, PGK1, IDE, IL1RN, CANX, RPL17, HNRNPA1, DNAJA1, HNRNPA2B1, H3C8, DCAF8, DDX3X, IFT172, KPRP, H4C13, KRT3, SDF2L1, KRT13, ATAD3B, NEK5, TPM3, H3C1, TNPO1, SFN, USP7, CDC42, CALM2, KRT82, SDHA, NEB, SLC25A5, DCAF7, ITIH1, H4C6, KRT76, SPRR2E, HACD3, SERPINB3, MLF2, FKBP4, XPOT, PCBP2, IRAK1, KRT6C, CRABP2, ALDH1A3, DSC1, PLEC, SCO2, NUP93, RPS15, DEFA1B, FANCD2, RPL8, DEFA1, FLG2, KPLCE, KCTD5, ICE1, KRT80, BRCC3, CAMK2D, HSPA2, VDAC2, SACK1H, POLDIP2, PASK, PRKDC, YWHAE, AHNAK, GGCT, PCNA, PSME3, KRT14, NUP133, PPP5C, KRT17, PRDX4, GCC2, SYNCRIP, LTV1, PKM, KRT10, YWHAZ, PCCA, SEMG2, IQGAP2, SEC16A, RPL18A, CTSD, USP11, RUVBL1, SAFB, EIF5A, LGALS7B, SERPINA1, SERPINB4, KRT15, H3C10, DNAJC7, GSDMA, YWHAQ, RPS3A, NDUFA8, SYNE2, PRKAR1A, RPN1, ELP1, PRMT5, UBA52, DPM1, NUP85, SERPINB12, HSPA5, RPS18, HSPH1, AMER1, S100A8, RPS9, WDR77, AHSG, CALU, CASP14, COXFA4, DDX6, RPS14, LCN2, PRDX2, H2BC12, IQGAP3, LAS1L, TTN, CCT6A, RPN2, CIAO1, PPP6R1, FARSA, PSME3IP1, EIF3B, EEF2, SLC16A1, CDC37, RPL14, RPLP0, NCCRP1, TUBB, MYO5A, HSP90AA1, SPRR2D, HSPD1, DARS1, CCT3, RPS27A, PPIA, KRT77, FAF2, RPL5, XPO1, MRPS28, ACTN4, YTHDF2, TGM1, IQSEC1, HAL, CALM3, C3, LMNA, RAB1A, CKAP4, SF3B3, DNAJA4, FKBP5, RPL24, KMT2D, RPS13, C1QBP, KRT9, ATP5F1C, NUP205, A2ML1, BAG2, TIMM50, HSPA1B, CENPE, SPATA7

Column: NIHMS63737-supplement-SupTab4.xlsx-UPS_secondary_screen-Gene_Symbol
Caption: length (using cut-offs of z<−2 or z>+2) for n>=2 out of 3 individual duplexes (**Suppl. Table 4**)
Genes (57): PSMD14, RBX1, PSMA3, HERC3, PSMA2, PSMC5, SYVN1, CDC23, CDC16, PSMB7, DDB1, PSMC4, PSMD8, USP5, USP39, UBE2I, USP18, UBE4A, POMP, UBE2E2, PIAS1, PSMD6, USP15, PSMA1, PSMC3, PSMD7, PSMA4, UBA7, USP12, CUL4A, UBR5, PSMB2, FBXW7, PSMA6, PSMD2, USP29, PSMD12, UBE2E3, CDC27, HUWE1, PSMB1, UBE2R2, PSMB6, ELOB, ANAPC5, ANAPC4, USP4, UBA1, USPL1, PSMC1, PSMC2, PSMD11, PSMB4, PSMA7, TRIM32, CDC20, PSMC6
